Source: Rummagene, which extracts columns of genes from supplementary tables. Genes are given as human symbols even where the study used another organism, and not in the table's order.

Genes (1976): ABAT, ABCA1, ABCB4, ABCC3, ABCC4, ABCC5, ABHD17C, ABO, ABRAXAS1, ABTB2, ACHE, ACKR1, ACKR3, ACOX1, ACP3, ACSL1, ACSL6, ACSM3, ACSS3, ACTA2, ACTG1, ACTL10, ACTN4, ACTR3C, ACTR6, ACVR1C, ACVR2B, ACVRL1, ADA, ADAM12, ADAM15, ADAM20, ADAM23, ADAM28, ADAM9, ADAMTS1, ADAMTS5, ADAMTS6, ADCY10, ADCY3, ADGRA2, ADGRE3, ADGRE5, ADGRG3, ADISSP, ADM, ADORA2A, ADORA3, ADPRH, ADTRP, AEBP1, AFAP1, AGA, AGMAT, AGRN, AGTRAP, AHRR, AHSP, AIFM2, AJAP1, AK6, AKAP12, AKR1C1, AKR1C3, AKR1E2, ALDH16A1, ALDH1A1, ALDH2, ALDH7A1, ALG14, ALG1L2, ALOX15, ALOX5AP, ALPL, AMACR, AMDHD1, AMN, AMPD3, AMZ1, ANAPC10, ANGPT1, ANK1, ANK3, ANKDD1A, ANKK1, ANKRD16, ANKRD18A, ANKRD22, ANKRD34B, ANKRD36, ANKRD36B, ANKRD55, ANKRD9, ANXA1, ANXA4, AOC1, AP1S3, APOBEC3B, AQP10, AR, ARG1, ARHGAP11A, ARHGAP22, ARHGAP29, ARHGAP31, ARHGEF37, ARK2C, ARL15, ARL17A, ARL17B, ARMC3, ARMH2, ARPP21, ARRDC1, ARRDC4, ARRDC5, ARSD, ARSJ, ARSK, ARVCF, ASAH2, ASAH2B, ASCC2, ASF1B, ASGR2, ASNSD1, ATAD5, ATG10, ATL1, ATOSB, ATP13A4, ATP23, ATP5MJ, ATP6V1A, ATP6V1G1, ATP7B, ATP8A2, ATP9A, B2M, B3GALNT2, B3GALT2, B3GAT1, B3GNT8, B4GALNT3, B4GALT3, B4GALT5, B4GALT6, BAIAP2, BAIAP3, BARD1, BASP1, BATF3, BBS12, BCAM, BCAT1, BCL2A1, BCL2L1, BCR, BDH2, BEND2, BEX2, BHLHE40, BHLHE41, BLOC1S2, BLVRB, BMAL2, BMP2, BMPR1A, BNC2, BOK, BPI, BRICD5, BRIP1, BSG, BSPRY, BTNL3, BTNL8, BTNL9, C10orf105, C12orf57, C12orf60, C12orf75, C14orf132, C16orf54, C17orf67, C17orf75, C1D, C1QA, C1QTNF3, C1orf122, C1orf159, C21orf91, C3, C3AR1, C4BPA, C4orf50, C9orf72, CA13, CA2, CA8, CACHD1, CACNA1A, CACNA1H, CACNA1I, CACNB3, CACNG6, CADM1, CALCOCO2, CALCRL, CALD1, CALM3, CAMK1D, CAMKK1, CAPN1, CAPN12, CAPN15, CAPS2, CARM1, CARMIL1, CARNS1, CASP3, CAVIN3, CBR3, CC2D2A, CCDC122, CCDC144A, CCDC163, CCDC167, CCDC180, CCDC24, CCDC28A, CCDC50, CCDC7, CCDC9B, CCHCR1, CCL3, CCL3L3, CCL4, CCL4L2, CCN2, CCNB1, CCND1, CCR1, CCR10, CCR2, CCR3, CCR7, CCRL2, CCS, CCZ1, CD101, CD109, CD14, CD151, CD160, CD163, CD1A, CD1C, CD1D, CD200, CD248, CD300LD, CD36, CD37, CD69, CD70, CD72, CD79B, CD80, CD82, CD83, CD8B2, CD93, CDADC1, CDC34, CDC42EP1, CDC42EP4, CDC50B, CDCA2, CDCP1, CDH1, CDH2, CDKN1A, CDKN1C, CDKN2B, CDO1, CEBPB, CEBPD, CELSR3, CENPE, CENPF, CENPI, CENPP, CENPQ, CENPU, CEP112, CEP170B, CERCAM, CFAP161, CFAP45, CFD, CFH, CFP, CHCHD10, CHCHD5, CHD1L, CHEK1, CHI3L2, CHIT1, CHKB, CHL1, CHLSN, CHMP5, CHN1, CHPT1, CHST13, CHST15, CHST7, CIDEB, CKAP2L, CKAP4, CLCN4, CLDN23, CLDN5, CLDN7, CLEC10A, CLEC12A, CLEC12B, CLEC1B, CLEC2B, CLEC4C, CLEC4D, CLEC4F, CLEC5A, CLEC9A, CLIC4, CLMB, CLN6, CLSTN3, CLYBL, CMBL, CMKLR1, CMPK2, CNIH3, CNKSR3, CNR1, CNTNAP1, CNTNAP2, CNTNAP3B, COBLL1, COL13A1, COL18A1, COL19A1, COL4A3, COL4A4, COL5A3, COL6A1, COL6A2, COL6A3, COL8A2, COL9A2, COLGALT2, COLQ, COMMD6, COMMD7, COMMD8, COQ8A, CORIN, CORO6, COX14, COX7B, COX7C, COXFA4, CPA3, CPA5, CPAMD8, CPD, CPEB2, CPNE4, CPNE5, CR1, CRACDL, CRELD2, CRIM1, CRIP2, CRIP3, CRISP3, CRISPLD2, CRYBG2, CRYGN, CSF2RB, CSGALNACT1, CSMD1, CSNK1G3, CSRNP1, CST3, CSTA, CSTB, CTH, CTLA4, CTSB, CTSE, CTSH, CTSK, CUEDC1, CUX2, CXCL10, CXCL16, CXCL5, CXCL8, CXCR6, CXXC5, CYB561, CYP27A1, CYP2D7, CYP4F12, CYP4V2, DAAM2, DACT1, DAPK1, DAPK3, DBNDD1, DCHS1, DCLK2, DCT, DDO, DDR1, DDTL, DDX11, DDX3Y, DDX60L, DEFA3, DENND5B, DEPDC1B, DGAT2, DGCR2, DGKQ, DHRS12, DHX32, DIP2A, DIP2C, DISC1, DKK3, DLAT, DLG5, DMD, DMXL2, DNAAF11, DNAH10, DNAH17, DNAH8, DNAJA1, DNAJA4, DNAJB4, DNAJB5, DNAJC15, DNAJC28, DNAJC5, DOK4, DOK7, DPCD, DPY30, DQX1, DRAXIN, DRC9, DRICH1, DSC2, DSEL, DSP, DTHD1, DTX1, DTX4, DUSP14, DUSP2, DUSP5, DUSP8, DUT, DYNC1LI1, DYNLT3, DYRK3, DZIP3, E2F2, EBF1, EBPL, ECE1, ECHDC3, EEF1AKMT1, EEF1AKMT3, EFCAB13, EFCAB7, EFEMP2, EFNA5, EFNB1, EGR1, EGR3, EHD1, EHD4, EHHADH, EIF1AX, EIF1AY, EIF2AK1, EIF2S3, EIF4EBP1, EMID1, EMILIN1, EML6, EMP1, ENAH, ENO1, ENOSF1, ENPP3, EOMES, EPAS1, EPB41L4A, EPHA1, EPHA2, EPHB2, EPHB4, EPHX4, EPPK1, EPS8L2, ERAP2, ERBB2, ERCC6L, EREG, ERGIC1, ERH, ERICH1, ERMAP, ERO1A, ERV3-1, ESAM, ESPN, ESPNL, ESR1, ETS2, ETV7, EVA1B, EVI2A, EVI5L, EVPL, F12, F2RL1, F8A1, FAAH, FAAH2, FAAP24, FADS2, FAM111B, FAM114A1, FAM117A, FAM124B, FAM131B, FAM153A, FAM167A, FAM184A, FAM20C, FAM221A, FAM229B, FAM24B, FAM3D, FAM89A, FAN1, FAR2, FAT1, FAT4, FAXDC2, FBLN2, FBLN5, FBLN7, FBN1, FBP1, FBXL16, FBXO9, FCAR, FCER1A, FCER2, FCGBP, FCGR1A, FCGR2B, FCRL2, FCRL6, FCRLA, FEM1C, FES, FFAR2, FFAR3, FGF9, FGFR1, FGFR2, FGFRL1, FGGY, FGR, FHAD1, FHIP1A, FHIT, FHL3, FIS1, FKBP5, FKBP8, FKBP9, FLNA, FLNB, FLOT1, FLT1, FLT3, FLT4, FLVCR2, FLYWCH1, FMN1, FOLR2, FOLR3, FOXJ1, FPR1, FPR2, FPR3, FRMD3, FRRS1, FSCN1, FSD1, FSIP2, FUT7, FXYD2, FXYD6, FZD5, G0S2, GAA, GALNT14, GALNT5, GALNT8, GAMT, GAPDH, GAPT, GAS2L1, GAS6, GAS7, GATA1, GATA2, GATM, GBP5, GBP6, GBP7, GCAT, GCOM1, GCSAML, GDF7, GDPD5, GET1, GFOD2, GFPT2, GGA1, GGT1, GGTA1, GHRL, GIMAP4, GIPC3, GJB6, GJC2, GLB1L2, GLCCI1, GLDC, GLIPR1, GLIPR1L2, GLIS3, GLRA3, GLRX, GLRX5, GNA12, GNA15, GNAL, GNB2, GNG10, GNLY, GOLGA6L9, GOLGA8B, GOLGA8N, GOLGA8S, GOLM1, GON7, GPAT2, GPATCH11, GPM6A, GPR146, GPR15, GPR157, GPR162, GPR19, GPR20, GPR27, GPR34, GPR55, GPR65, GPR75, GPR82, GPR84, GPT2, GRAMD1C, GRB10, GRHL1, GRIK4, GRINA, GRN, GSDMA, GSKIP, GSTM1, GSTM3, GSTP1, GTF2H2, GTSE1, GUCD1, GUCY1A1, GUCY1B1, GUCY2D, GYPE, GZMA, GZMH, GZMK, GZMM, H1-0, H1-4, H2AC25, H2AC4, H2BC26, H3C3, H3C8, H4C1, H4C11, H4C13, H4C2, H4C3, HACL2, HAGH, HAUS1, HAVCR1, HBEGF, HCAR3, HDAC10, HDC, HDGF, HDGFL2, HDX, HEATR3, HEATR6, HEPACAM2, HEPH, HES4, HEY1, HFE, HHAT, HIC1, HIGD1A, HILPDA, HINT1, HIP1, HLA-C, HLA-DQA1, HLA-DQA2, HLA-DQB1, HLA-DQB2, HLA-DRB1, HLA-DRB5, HLA-G, HMBS, HMOX1, HORMAD1, HOXB3, HOXB4, HP, HPGD, HPRT1, HRK, HSF5, HSP90AA1, HSPA1A, HSPA1B, HSPE1, HSPG2, HTRA1, HTRA4, HYAL2, HYOU1, ICAM1, IDO1, IER3, IER5L, IFITM3, IFNLR1, IFT140, IGF2BP2, IGFBP2, IGFBP3, IGLL5, IGSF11, IKBIP, IL12RB2, IL13RA1, IL17RE, IL18RAP, IL1B, IL1R1, IL1R2, IL1RAP, IL1RN, IL23R, IL31RA, IL32, IL33R, IL3RA, IL5RA, IL9R, IMPA2, ING2, INHBB, INPP4B, IQCE, IQSEC3, IRAG1, IRAK1BP1, IRAK2, IRF6, IRF8, ISM1, ISOC1, ISOC2, ISYNA1, ITGA1, ITGA3, ITGA9, ITGAD, ITGAM, ITGB2, ITGB3, ITGB4, ITGB8, ITLN1, ITM2C, ITPA, ITSN1, JADE3, JAKMIP1, JAKMIP3, JAM3, JHY, JOSD2, JUN, JUNB, JUP, KANK1, KANSL1, KAZN, KBTBD3, KCNC4, KCNE1, KCNE5, KCNG1, KCNH2, KCNH8, KCNIP2, KCNK10, KCNK17, KCNMB4, KCNN4, KDM5C, KDM5D, KDM6A, KIAA0319, KIAA0513, KIAA1586, KIAA2013, KIF11, KIF15, KIF16B, KIF18A, KIF19, KIF4A, KIR2DL3, KIR2DL4, KIR2DS4, KIR3DL2, KIT, KLC3, KLF1, KLHDC7A, KLHDC7B, KLHDC8B, KLHL23, KLHL25, KLHL33, KLRB1, KLRC1, KLRC2, KLRC3, KLRC4, KLRC4-KLRK1, KLRF1, KLRK1, KMT5C, KNDC1, KNL1, KRABD2, KREMEN1, KRT1, KRT5, KRT72, KRT73, KRT8, KYNU, LACTB2, LAIR2, LAMA2, LAMC3, LAP3, LASP1NB, LCN10, LDB2, LDLR, LEAP2, LEKR1, LEP, LEPR, LFNG, LGALS1, LGALS2, LGALS9, LGALS9C, LGMN, LILRA4, LILRA5, LILRA6, LILRB2, LILRB4, LIMS2, LIN7A, LINGO4, LIPC, LIPN, LMNA, LMOD1, LOC102723475, LOC102724594, LONRF2, LPAR1, LPAR3, LPAR6, LPL, LRFN2, LRG1, LRGUK, LRMDA, LRP3, LRP5, LRP6, LRRC23, LRRC25, LRRC37A, LRRC37A3, LRRC7, LRRC75A, LRRCC1, LRRN1, LRRN3, LSP1, LSS, LTA4H, LTB4R, LTBP2, LTF, LTK, LY96, LYNX1, LYPD2, LYVE1, MACC1, MACROD2, MADCAM1, MAEA, MAF, MANEA, MAP10, MAP1A, MAP1LC3A, MAP2, MAP2K3, MAP3K10, MAP3K13, MAP3K20, MAP3K6, MAP3K7CL, MAP7D2, MAPDA, MAPRE3, MARCHF2, MARCHF8, MARCKS, MASTL, MCC, MCEMP1, MCRIP2, MDGA1, MDM2, MERTK, METRN, METTL27, MFN2, MFSD2A, MFSD2B, MGAM, MGAM2, MGAT3, MGMT, MICA, MICAL3, MICU3, MID2, MILR1, MINAR1, MKI67, MKNK1, MKRN1, MKRN3, MLC1, MMD, MME, MMEL1, MMP14, MMP25, MMP28, MMP8, MMP9, MOK, MON1B, MOXD1, MPC1, MPIG6B, MPZ, MPZL2, MPZL3, MRC1, MRC2, MRM1, MRPL22, MRPL47, MRPL50, MRPL54, MRPS21, MRPS6, MS4A14, MS4A2, MS4A3, MS4A7, MSR1, MSRB3, MT-ATP6, MT-CO2, MT-ND1, MT-ND3, MT-ND4, MT2A, MTCL1, MTHFR, MTLN, MTNAP1, MTRF1L, MUL1, MVB12B, MX1, MXRA7, MXRA8, MYADM, MYB, MYBBP1A, MYCL, MYH9, MYL4, MYL9, MYO10, MYO16, MYO1B, MYO1D, MYO1E, MYO3B, MYO5C, MYO6, MYO7A, MYO7B, MYOM1, MYOM2, MYZAP, MZB1, N4BP3, NAAA, NAALADL1, NAPSA, NAT14, NATD1, NAV3, NBEA, NBPF1, NBPF26, NBPF3, NBPF8, NCAPG, NCF1, NDN, NDST1, NDUFA5, NDUFAF4, NDUFB3, NDUFS4, NEB, NECAB2, NECTIN2, NEDD4L, NEGR1, NEK3, NEK6, NEO1, NETO1, NFE2L3, NFIB, NFIX, NFKB2, NFKBIA, NFXL1, NFYB, NHS, NHSL3, NIBAN2, NINJ2, NINL, NIPAL1, NIPSNAP3A, NKX3-1, NLGN4Y, NLRP2, NLRP3, NLRP6, NLRP7, NME3, NMRK1, NOC4L, NOD2, NOL3, NOTCH4, NPAS2, NPDC1, NPIPA5, NPIPB12, NPIPB13, NPIPB15, NPIPB2, NPIPB5, NPR3, NPTXR, NQO2, NR2F6, NRBP2, NRCAM, NRIP3, NRN1, NRP1, NRXN1, NRXN3, NSG1, NSMF, NSUN7, NT5C3B, NT5DC3, NT5E, NTPCR, NTRK1, NUAK1, NUDT12, NUDT6, NUDT7, NUF2, NUGGC, OLFM1, OLFM4, OLIG1, OLIG2, OPLAH, OR2AK2, OR2I1, OR2L2, OR2L5, OR2L8, OR2W3, ORM1, OSBP2, OSBPL10, OSBPL1A, OSBPL5, OSBPL6, OVGP1, P2RX5, P2RY11, P2RY2, PADI2, PALLD, PAM, PAM16, PANK1, PAQR6, PARD3B, PAX8, PCBP3, PCDH1, PCDH9, PCDHGA10, PCDHGA11, PCDHGA5, PCDHGA6, PCDHGA7, PCDHGB4, PCDHGB6, PCGF3, PCGF6, PCMTD1, PCSK1N, PDCD1, PDE8B, PDE9A, PDGFC, PDGFRB, PDIA5, PDK4, PDLIM1, PDPR, PDZK1IP1, PEG10, PELI3, PERP, PEX6, PF4V1, PFAS, PFDN5, PGAM1, PGAP6, PGD, PGM2L1, PGM5, PHACTR1, PHACTR4, PHF24, PHLDB2, PHLDB3, PI16, PIAS3, PICK1, PIGC, PIGK, PIK3AP1, PIK3R3, PIM3, PITHD1, PIWIL4, PKD1L1, PKIG, PLA2G4C, PLA2G7, PLAG1, PLAU, PLB1, PLCH1, PLCXD1, PLD2, PLD3, PLD4, PLEC, PLEKHA6, PLEKHG5, PLEKHG7, PLEKHH2, PLGLB1, PLGLB2, PLIN4, PLIN5, PLK3, PLOD1, PLOD2, PLPP3, PLS1, PLVAP, PLXNA4, PLXND1, PM20D1, PMAIP1, PMFBP1, PNMA3, PNPLA1, PNPLA4, POC5, PODN, POLE2, POLR1D, POLR2G, POLR2J3, POLR2K, POLR3K, POMC, POR, POU2AF1, PPARGC1A, PPBP, PPDPF, PPFIA3, PPFIA4, PPFIBP1, PPIP5K2, PPM1F, PPM1H, PPM1J, PPM1N, PPP1R9A, PPP2R3A, PPP2R3C, PPP4R4, PRCD, PRDM5, PRDX5, PRDX6, PRELID2, PREX1, PRICKLE2, PRKAB2, PRKAR1B, PRKG1, PRKX, PRLR, PROCR, PROK2, PROS1, PROSER2, PRR29, PRSS21, PRSS23, PRSS33, PRSS53, PRSS57, PRUNE2, PRXL2A, PRXL2B, PSD4, PSRC1, PTAFR, PTCRA, PTGDR, PTGDR2, PTGDS, PTGER3, PTGES3, PTGIR, PTGR2, PTGS2, PTPN13, PTPRF, PTPRG, PTPRM, PTPRN2, PTPRS, PUDP, PVALB, PVR, PXDN, QRICH2, QTGAL, RAB11FIP1, RAB11FIP5, RAB20, RAB34, RAB36, RAD51AP1, RAD51C, RAMP1, RANBP10, RAP1GAP, RARA, RASSF6, RBAK, RBFA, RBM11, RBM38, RBM44, RBPMS2, RCN1, RCN2, RCSD1, REELD1, REEP1, REEP6, RELB, RELL1, RESF1, RETN, RFK, RGPD2, RGPD8, RGS1, RGS10, RGS5, RGS9, RHAG, RHBDD2, RHBDD3, RHD, RHEX, RHOB, RHOBTB1, RHOBTB3, RHOC, RILP, RIMS3, RNASE2, RNASE3, RNF11, RNF141, RNF150, RNF152, RNF175, RNF182, RNF212, RNF217, RNPEP, ROBO1, ROR1, RORC, RPH3A, RPL10, RPL13, RPL23, RPL26, RPL27, RPL31, RPL35, RPL39, RPL41, RPL7, RPL9, RPP21, RPP25, RPS10, RPS15A, RPS17, RPS24, RPS27, RPS28, RPS29, RPS3A, RPS4X, RPS4Y1, RPS6KA2, RPS7, RRM2, RRP12, RRS1, RSL24D1, RSPH14, RSPH3, RTKN2, RTL8A, RTN1, RTN2, RUBCNL, RUNDC3A, RUNDC3B, RUSC2, RYR3, S100A10, S100A12, S100B, S100P, S1PR3, SACK1D, SACK1F, SACK1G, SALL2, SAMD10, SAMD12, SAPCD2, SARDH, SASH1, SAT1, SCAMP5, SCARA5, SCARB1, SCARF1, SCCPDH, SCGB3A1, SCIMP, SCN3A, SCN7A, SCN8A, SCN9A, SCOC, SCUBE3, SDC2, SDC4, SDK1, SDK2, SEC31B, SECTM1, SELENOK, SEMA3A, SEMA3C, SEMA3G, SEMA6B, SEMA7A, SEMG1, SERPINB2, SERPINB8, SERPINB9, SERPINF1, SERPINF2, SERPING1, SERPINI1, SERTAD3, SETD9, SFRP5, SGCB, SGCD, SGCE, SGIP1, SGSM1, SH2B2, SH2D1A, SH2D1B, SH3PXD2A, SH3PXD2B, SH3RF3, SH3TC1, SH3TC2, SHCBP1, SHISA5, SHMT1, SHROOM1, SHROOM4, SHTN1, SIAH2, SIDT2, SIGLEC1, SIGLEC10, SIGLEC12, SIGLEC14, SIGLEC16, SIGLEC5, SIGLEC6, SIGLEC7, SIGLEC8, SIGLEC9, SIPA1, SIPA1L2, SIRAL2, SIRT6, SKAP2, SKIL, SLAMF1, SLAMF8, SLC10A5, SLC12A3, SLC12A7, SLC14A1, SLC15A3, SLC16A14, SLC16A4, SLC18A2, SLC1A5, SLC1A7, SLC22A1, SLC22A16, SLC22A23, SLC22A4, SLC25A29, SLC26A8, SLC28A3, SLC29A1, SLC2A14, SLC2A3, SLC2A5, SLC2A6, SLC30A4, SLC31A1, SLC35A1, SLC35E2B, SLC35E3, SLC38A11, SLC38A5, SLC39A3, SLC45A3, SLC46A1, SLC48A1, SLC49A3, SLC4A1, SLC4A10, SLC4A4, SLC5A2, SLC60A1, SLC67A1, SLC68A1, SLC6A12, SLC6A19, SLC6A9, SLC71A2, SLC75A1, SLC7A11, SLC7A5, SLC7A8, SLFN14, SLITRK5, SMAD1, SMAD6, SMAP2, SMARCB1, SMC1A, SMCO4, SMG5, SMIM1, SMIM3, SMIM5, SMOX, SMPD2, SMPD3, SMPDL3A, SMTN, SNCA, SNED1, SNN, SNRPG, SNTG2, SNX21, SNX25, SNX4, SOBP, SOCS3, SOFU1, SORBS2, SORCS3, SOX13, SOX5, SPACA6, SPAG1, SPAG17, SPATA18, SPATA20, SPATA33, SPATA6L, SPATS2L, SPHK1, SPIB, SPINT1, SPMIP8, SPNS3, SPON1, SPON2, SPP1, SPRY1, SPRY3, SPTB, SPTBN5, SPTLC3, SPTSSB, SQLE, SRC, SRGAP2, SS18L2, SSBP3, ST14, ST18, ST3GAL6, ST6GALNAC1, ST6GALNAC2, ST6GALNAC4, STAB1, STAP1, STARD10, STEAP3, STON2, STOX1, STRADB, STS, STT3B, STXBP4, SULF2, SULT1A1, SULT1A2, SUOX, SUPT3H, SYCP2, SYCP2L, SYDE2, SYK, SYN3, SYNM, SYNPO, SYNPO2, SYT17, TACC3, TAF6L, TAF7, TAF9, TAF9B, TAFA1, TAFA2, TAGLN, TAMALIN, TAS1R3, TAS2R43, TBC1D12, TBC1D30, TBC1D4, TBKBP1, TBXA2R, TCAP, TCEAL4, TCF4, TCL1A, TCN1, TCN2, TDRD9, TDRP, TECPR1, TEK, TEKTIP1, TENM4, TET1, TEX30, TFCP2L1, TFPI, TFR2, TG, TGM3, THAP2, THAP9, THBS1, THEM6, THEMIS2, THNSL2, THOC6, THSD7A, TIFA, TIFAB, TIMP1, TJP2, TLCD2, TLR2, TMA7, TMC4, TMEM120A, TMEM121B, TMEM126A, TMEM126B, TMEM143, TMEM156, TMEM164, TMEM169, TMEM176A, TMEM176B, TMEM177, TMEM200A, TMEM204, TMEM231, TMEM272, TMEM38A, TMEM45B, TMEM50B, TMEM51, TMEM79, TMEM9, TMEM98, TMIGD2, TMOD1, TMPRSS3, TMPRSS9, TMSB4Y, TMTC1, TMUB1, TNF, TNFAIP2, TNFAIP3, TNFRSF13B, TNFRSF21, TNFSF15, TNIP3, TNNT1, TNS1, TNS3, TOM1, TOMM34, TOP1MT, TOP2A, TOX, TP53I11, TPM1, TPPP3, TPST1, TRABD, TRAK2, TRAPPC2B, TRAPPC3L, TRIM40, TRIM45, TRIM58, TRIM59, TRIM6, TRIM64B, TRIM66, TRIM7, TRIM9, TRNP1, TRPC3, TRPC6, TRPM6, TSC22D3, TSHZ2, TSPAN5, TSPEAR, TSPYL5, TTC16, TTC24, TTC28, TTC33, TTC34, TTC9, TTLL4, TTLL7, TUBB6, TXLNG, TXNDC16, TXNRD2, U2AF1, UAP1L1, UBA1, UBASH3A, UBXN6, ULK4, UNC45B, UNC93B1, UPB1, UPF3A, USP10, USP9Y, UTS2, UTY, UVSSA, VANGL1, VASH1, VBP1, VENTX, VEPH1, VIM, VIPR1, VIPR2, VNN1, VRK1, VSIG10, VSIG4, VSTM1, VWA5A, VWCE, WASF3, WASHC1, WDR17, WDR41, WDR76, WDR81, WFIKKN1, WHRN, WIPI1, WLS, WNT5B, WWC2, WWP1, XAB2, XCL1, XCL2, XK, XKR9, XRCC2, XXYLT1, XYLB, YEATS4, ZBED8, ZBTB32, ZBTB42, ZBTB47, ZC3H12A, ZC3HAV1L, ZCCHC10, ZFP28, ZFP57, ZFX, ZFY, ZGRF1, ZMAT4, ZMYND15, ZNF100, ZNF107, ZNF117, ZNF132, ZNF135, ZNF138, ZNF14, ZNF154, ZNF155, ZNF16, ZNF19, ZNF208, ZNF213, ZNF229, ZNF253, ZNF256, ZNF257, ZNF300, ZNF334, ZNF33B, ZNF34, ZNF354A, ZNF366, ZNF396, ZNF418, ZNF429, ZNF442, ZNF461, ZNF469, ZNF470, ZNF471, ZNF486, ZNF502, ZNF506, ZNF525, ZNF532, ZNF548, ZNF557, ZNF582, ZNF600, ZNF606, ZNF607, ZNF610, ZNF626, ZNF641, ZNF658, ZNF66, ZNF665, ZNF667, ZNF677, ZNF681, ZNF683, ZNF703, ZNF71, ZNF710, ZNF714, ZNF727, ZNF737, ZNF749, ZNF761, ZNF763, ZNF774, ZNF787, ZNF80, ZNF804A, ZNF814, ZNF823, ZNF827, ZNF835, ZNF85, ZNF860, ZNF90, ZNG1B, ZNG1E, ZNG1F, ZNHIT3, ZNRF2, ZRSR2, ZSCAN18, ZSCAN23, ZSWIM5
Column: 41598_2020_62801_MOESM7_ESM.xlsx-Hgb_counts_removed-GeneName
Caption: C1 and C2 with RZG and Globin-Zero, respectively (Supplementary Fig. S4 and Supplementary Table **S6**)  Supplementary Table S6

Paper: PMC7156519 (part 2 of 5)
